Paper: PMC9604861
Source: Rummagene, which extracts columns of genes from supplementary tables. Genes are given as human symbols even where the study used another organism, and not in the table's order.

Column: jpm-12-01753.nxml--mRNAs; jpm-12-01753.nxml--Symbol
Caption: 2000 to 2022 that studied the expression patterns of various tumors including breast cancer (**Table 3**)  Comparison of expression patterns of the selected 20 DE mRNAs with the results of this study and other tumor studiesING3SNF1LK2HBA2KCNIP2SYF2CPN2EPB42EMCNCEP68HADHADAM33DTWD1PYGMTDRD10AP1M2EVPLTOMM40EPN3ZNF8SPINT2
Genes (20): ADAM33, AP1M2, ZNF8, PYGM, KCNIP2, HADH, ING3, HBA2, SYF2, EVPL, SIK2, CEP68, EPB42, TOMM40, EPN3, SPINT2, CPN2, EMCN, DTWD1, TDRD10
